Gene lists read by software from the paper's tables and supplementary files (Rummagene). Names were converted to human gene symbols, whatever the organism studied; row order is not kept.

Genes (119): CACNA1I, KCNK7, CACNA1F, KCNS1, KCNJ18, KCNG4, KCNH2, KCNN2, KCNK5, KCNB1, HCN3, CACNB4, KCNK3, KCNMB2, CACNA1E, CACNA1D, KCNH5, CACNA1S, KCNJ13, CACNA2D3, KCNQ5, NALCN, SCNN1A, KCNMB3, KCNK4, KCNS2, CACNA2D4, KCNC2, KCNMB1, KCNA3, KCNQ1, KCNG1, KCNB2, KCNH4, KCNJ4, KCNA5, KCNN4, SCN3B, KCNT2, SCN1B, CACNA1C, KCNC1, KCNJ16, CACNB3, KCNK2, CACNA1A, KCNU1, KCNK12, SCNN1G, CACNB2, SCN5A, KCNH6, KCNJ2, KCNV2, KCNA1, KCNA10, KCNK18, SCNN1D, KCNV1, SCN8A, KCNJ11, KCNT1, KCNA4, HCN2, KCNC3, KCNA2, SCN2A, KCNG2, KCND3, KCNJ12, KCNS3, HCN4, KCNA7, KCNK13, SCN10A, KCNQ4, KCNK10, SCN9A, KCNF1, KCNJ15, KCNH1, KCNMA1, KCNMB4, KCND1, KCNJ10, SCN4B, KCND2, KCNK15, KCNQ3, SCN2B, KCNJ14, KCNK9, SCN3A, SCN11A, SCNN1B, KCNK6, KCNN1, KCNH7, KCNK16, CACNA1G, KCNC4, CACNA2D2, CACNA1H, KCNH3, KCNH8, KCNK17, KCNJ8, KCNA6, KCNQ2, CACNA1B, KCNJ1, KCNN3, KCNK1, KCNG3, CACNB1, SCN1A, CACNA2D1, SCN4A, HCN1
Column: 41467_2024_55257_MOESM14_ESM.xlsx-Fig_7b_Fig_S12b-f-Fig_7b_Fig_S12b-e_Ion_channel_genes_and_electrophysiological_features_used_for_RRR_and_correlation_analysis

Paper: PMC11717940
